Paper: PMC5399393 (part 11 of 11)
Gene lists read by software from the paper's tables and supplementary files (Rummagene). Names were converted to human gene symbols, whatever the organism studied; row order is not kept.

Column: 12864_2017_3667_MOESM11_ESM.xlsx-Total_PBC-Total_number_of_process-based_candidates
Caption: ASD. The complete list of 1588 process-based candidates can be found in Additional file **11**  Identities of the differentially expressed PBC, along with their corresponding q-values, the biological processes where they are involved and the comorbid disorders where they are implicated. Also, PBC significantly differentially expressed in each dataset and in all the three datasets. (XLSX 210 kb)
Genes (1586): ABCA1 ABCB4 ABCB6 ABCC1 ABCC5 ABCC6 ABCC9 ABCG1 ABCG2 ABL1 ABLIM1 ACACA ACADM ACAN ACE ACHE ACKR1 ACOX3 ACP1 ACSL4 ACSL6 ACTN2 ACVR1 ACVR1B ADAM10 ADAM15 ADAM17 ADAM22 ADAM29 ADAMTS1 ADAMTS13 ADCY2 ADCY3 ADCY4 ADCY6 ADCY7 ADCY8 ADCY9 ADCYAP1 ADCYAP1R1 ADGRA3 ADGRB2 ADGRB3 ADGRG1 ADGRG6 ADGRL3 ADGRV1 ADIPOQ ADM ADORA1 ADORA2B ADRA1A ADRA1D ADRA2B ADRA2C ADRB1 ADRB3 ADSS2 AFF1 AFG3L2 AFP AGER AGMAT AGO1 AGT AGTR1 AHR AHRR AHSG AJAP1 AKAP13 AKAP4 AKAP5 AKAP9 AKR1C1 AKR1C2 AKR1C4 AKR1D1 AKT1 AKT2 ALDH18A1 ALDH1A2 ALDH2 ALDH9A1 ALK ALOX12 ALOX15B ALOX5 AMACR AMBP AMH ANGPT1 ANKH ANKK1 ANO2 ANO3 ANPEP ANXA5 ANXA7 AP3B1 AP3B2 AP3D1 APBA1 APBA3 APBB2 APEX1 APOA4 APOA5 APOB APOC3 APOL1 APOL2 APPL1 AQP4 ARHGAP35 ARHGAP4 ARHGEF11 ARHGEF5 ARHGEF6 ARHGEF9 ARID1A ARID4A ARID5A ARID5B ARL5B ARNT ARRB1 ARRB2 ARSA ARVCF AS3MT ASAH1 ASB13 ASCL1 ASIC1 ASPM ATF4 ATF5 ATF7IP ATL1 ATM ATN1 ATP13A4 ATP1A1 ATP1A2 ATP1A3 ATP1B1 ATP1B2 ATP2A2 ATP2B1 ATP2B3 ATP2B4 ATP6V0A1 ATP7A ATP7B ATXN2 ATXN3 AVPR2 AXIN1 AXIN2 BAAT BABAM2 BACE2 BAD BAG1 BAG3 BAIAP3 BAP1 BBS9 BCAN BCHE BCL2L14 BCL9 BCR BDKRB1 BDKRB2 BEX3 BHLHE40 BHLHE41 BIK BLK BLOC1S5 BMAL1 BMAL2 BMP15 BMP2 BMP4 BMP5 BMP6 BMP7 BMPR2 BNIP2 BNIP3L BRAP BRCA1 BSN BTBD9 BTG1 BTG2 C1QA C1QB C1QL1 C1QTNF3 C2 C3 C4BPA C4BPB C5 C7 C9 CA2 CA4 CABIN1 CACNA1A CACNA1E CACNA2D1 CACNA2D4 CACNB4 CACNG2 CACNG3 CACNG5 CAD CADM3 CALCA CALCB CALCOCO1 CALHM1 CALY CAMK1 CAMK1D CAMK2A CAMK2G CAMKK2 CAMKV CAPN10 CASP8 CAT CAV1 CBL CC2D2A CCDC88A CCKAR CCKBR CCL24 CCN4 CCND2 CCR2 CCR3 CCR5 CCR6 CCRL2 CD14 CD160 CD274 CD2AP CD33 CD34 CD36 CD3E CD4 CD40 CD46 CD48 CD55 CDC25A CDC25B CDC42 CDC42SE2 CDH1 CDH12 CDH13 CDH17 CDH2 CDH7 CDK5R1 CDK5RAP1 CDKN1A CDKN2A CDKN2B CDKN2C CDKN3 CEACAM6 CELF2 CELSR1 CERKL CERT1 CES1 CFB CFH CGRRF1 CHAT CHGA CHKB CHL1 CHRDL1 CHRFAM7A CHRM1 CHRM2 CHRM4 CHRNA1 CHRNA10 CHRNA2 CHRNA3 CHRNA5 CHRNA6 CHRNA9 CHRNB1 CHRNB2 CHRNB4 CHRND CHRNE CHRNG CHST1 CHST10 CHST2 CHST8 CIITA CIT CLASP2 CLCN1 CLCN2 CLCN3 CLCN4 CLCN5 CLCN6 CLCN7 CLDN11 CLDN16 CLDN5 CLEC1B CLINT1 CLN3 CLN5 CLSTN2 CLU CMTM8 CNBP CNNM2 CNP CNTF CNTFR CNTN1 CNTN2 CNTNAP1 COL21A1 COL2A1 COL4A4 COL5A1 COL6A1 COL6A2 COL6A3 COL7A1 COL8A1 CORO1A CORT CP CPLX1 CPLX3 CPLX4 CPOX CPS1 CPT1A CPT1B CPT2 CR1 CRADD CREB1 CREB3 CREM CRH CRHBP CRHR1 CRHR2 CROCC CRTC1 CRY1 CRY2 CSF2 CSGALNACT1 CSH2 CSNK1G2 CSNK2A1 CSPG5 CSTB CTF1 CTLA4 CTNNA1 CTNNA2 CTNNAL1 CTNND1 CTNND2 CTSD CUL7 CUX1 CXCL16 CYBA CYBB CYFIP2 CYP11B2 CYP24A1 CYP26A1 CYP26B1 CYP26C1 CYP27A1 CYP27B1 CYP2R1 CYP3A4 CYP3A5 DAB2 DACT1 DAD1 DAXX DBP DCC DCDC2 DCLK1 DDIT3 DDR1 DDR2 DGCR8 DGKB DGKH DGKI DGKZ DHFR DICER1 DIO1 DIO2 DIRAS2 DKK1 DKK4 DLAT DLG1 DLG5 DLGAP1 DLGAP4 DMRT1 DNAJA2 DNMT1 DNMT3A DNMT3B DOCK1 DOK5 DPP4 DSC3 DSP DTNA DUSP1 DUSP6 DVL2 EBF1 EBF2 ECE1 EDN1 EDN2 EDN3 EDNRA EDNRB EFNB2 EGFR EGR1 EGR3 EGR4 EHF EIF2AK2 EIF2AK4 EIF4A3 EIF4EBP1 ELMOD1 ELN ELOVL4 ELP3 ELP4 EMP1 EMX2 EN1 ENPEP ENPP1 EPHA1 EPHA3 EPHA5 EPHB1 EPHX1 EPHX2 EPM2A EPO EPOR ERBB3 ERBIN ERCC2 EREG ETS2 F2 F3 F5 F8 FABP4 FADS1 FAM3D FAS FAT4 FBN1 FBP1 FCGR1A FEZ1 FFAR4 FGF1 FGF10 FGF14 FGF2 FGF9 FGFBP1 FGFR1 FGFR2 FGFR3 FH FLNA FLRT2 FLRT3 FLT3 FN1 FOS FOXC1 FOXO3 FREM3 FRZB FSHR FSTL1 FTMT FXN FXYD6 FZD2 FZD3 FZD9 G3BP1 G6PD GAA GAB1 GABARAP GABBR1 GABRB2 GABRE GABRG2 GABRP GABRR1 GABRR2 GABRR3 GADD45A GAL GALR1 GALR2 GALR3 GATA1 GATA4 GATA5 GC GCG GCK GCLC GCLM GDF2 GDF7 GDF9 GDI1 GDNF GFRA1 GFRA2 GFRA3 GFUS GGT1 GH1 GHR GHRH GHRHR GIPR GJA1 GJA8 GJB2 GJB3 GJB6 GLI2 GLI3 GLP1R GLRA1 GLRA3 GLRB GLUD1 GLUD2 GLUL GMFB GMIP GMPS GNA11 GNA12 GNA13 GNAI2 GNAL GNAQ GNB3 GNG2 GNL3 GNRH1 GNRHR GOLPH3 GPBAR1 GPC3 GPI GPR155 GPR156 GPR162 GPR17 GPR176 GPR50 GPR6 GPR78 GPR85 GPR88 GPRC5B GPX3 GRB10 GRB2 GRIA1 GRIA2 GRIA4 GRIK1 GRIK4 GRIK5 GRIN2C GRIN2D GRIN3A GRIN3B GRK2 GRK3 GRK5 GRK6 GRM2 GRM3 GRM6 GRN GRP GSK3A GSR GSS GSTA1 GSTM3 GSTT1 GTF2H1 GULP1 GYS2 HABP2 HAGH HAPLN1 HAPLN2 HAPLN3 HAPLN4 HCN2 HCN4 HDAC10 HDAC2 HDAC3 HDAC5 HDAC9 HDC HIF1A HIPK3 HMGA2 HMGB1 HMGCS2 HMX3 HNF1A HNF4A HOMER2 HOMER3 HP HPRT1 HPS4 HRH1 HRH2 HRH3 HRH4 HS3ST2 HSD11B2 HSD17B1 HSD17B12 HSD3B1 HSD3B2 HSP90B1 HSPA1A HSPA1B HSPA1L HSPA4 HSPA5 HSPA8 HSPD1 HSPG2 HTR1F HTR3D HTR3E HTRA1 HTT ICAM1 ICOSLG ID2 ID4 IDE IDH1 IDO1 IDO2 IDUA IFNAR1 IFNG IFNLR1 IGF1R IGF2BP2 IGF2R IGFBP1 IGFBP3 IGFBP7 IK IKBKE IKZF1 IL10RB IL11 IL12A IL12B IL12RB1 IL13 IL17A IL17RA IL18 IL18RAP IL19 IL1A IL1B IL1R1 IL20 IL21 IL23R IL2RB IL3 IL4R IL6R IL9 IMPA1 IMPA2 IMPDH2 INHA INHBA INSIG2 INSR IRS1 IRS2 ISL1 ITGA1 ITGA3 ITGA8 ITGA9 ITGAM ITGAV ITGB1 ITGB2 ITGB8 ITIH4 ITK ITPR2 JAG1 JAG2 JAK2 JUN KALRN KCNAB1 KCNE1 KCNE2 KCNH1 KCNH2 KCNH5 KCNH7 KCNIP4 KCNJ11 KCNJ5 KCNJ6 KCNJ9 KCNK2 KCNMB3 KCNMB4 KCNQ1 KCTD12 KCTD7 KDR KIF3A KL KLF13 KLF5 KLF6 KLK8 KMT2A KNG1 KRAS KREMEN1 KRIT1 KSR2 LAMB2 LAMP3 LARGE1 LAT LAT2 LDHA LDLR LEF1 LGI1 LGI4 LGSN LIF LIFR LIN7A LIN7C LINGO1 LMLN LMO1 LMX1A LPAR1 LPL LPO LRP1 LRPAP1 LRRK2 LSAMP LTA LTA4H LYN M6PR MAB21L1 MACF1 MAG MAGI1 MAGI2 MAP1A MAP1B MAP1LC3A MAP2K5 MAP3K3 MAP3K7 MAPK14 MAPK4 MAPK8 MAPK8IP1 MAPKAPK3 MASP2 MAT2A MATK MB MBD2 MBL2 MC1R MC2R MC5R MCHR2 MCL1 MCTP2 MDGA1 MDK MDM2 MDM4 MED15 MEFV MEGF10 MEIS2 MELTF MFAP4 MGLL MICA MICB MIF MITF MLC1 MLH1 MME MMP13 MMP2 MMP3 MMP9 MMRN1 MOB1B MPL MPO MPZ MPZL1 MRTFA MSH2 MST1R MSX1 MSX2 MT-ATP6 MT-CYB MT-ND1 MT-ND2 MT-ND3 MT-ND4L MT-ND5 MT-ND6 MT2A MTHFD1 MTMR12 MTMR7 MTOR MTTP MUC4 MVK MVP MYCBP2 MYH10 MYH11 MYH9 MYO3A NADSYN1 NAGS NALCN NANOGP8 NAPA NBN NCAM1 NCAM2 NCAN NCBP2 NCDN NCOA2 NCOR2 NCS1 NDE1 NDP NDUFAB1 NDUFS1 NDUFS7 NDUFV2 NECTIN1 NECTIN2 NECTIN3 NEFM NEGR1 NEK4 NEK6 NELFCD NEO1 NES NET1 NEUROD1 NEUROD2 NEUROD4 NFASC NFAT5 NFATC2 NFE2L2 NFKB1 NFKB2 NFKBIL1 NFYA NFYB NHLRC2 NKX2-1 NMI NOD2 NOS2 NOS3 NOTCH1 NOTCH2 NOTCH3 NOTCH4 NOVA1 NPAS3 NPHP1 NPPA NPPB NPPC NPR1 NPR2 NPR3 NPS NPSR1 NPTN NPTX1 NQO1 NR1D1 NR1H4 NR1I2 NR2F2 NR2F6 NR3C1 NR4A1 NR4A3 NRG3 NRIP1 NRP1 NT5E NTAN1 NTM NTS NTSR1 NTSR2 NUDT3 NUFIP1 NUMB NUMBL NXN NXPH2 NXPH3 NXPH4 OBSL1 OLIG1 OLIG2 OLR1 OPA1 OPCML OPN4 OR10K1 OR10T2 OR10Z1 OR14L1 OR2K2 OR2S2 OR2T2 OR4B1 OR52B4 OR52D1 OR52E6 OR6C1 OR8S1 ORM1 OSM OTX2 OXA1L OXER1 P2RX1 P2RX7 P2RY1 P2RY11 P2RY8 PADI2 PADI4 PAG1 PAICS PAK2 PAK3 PAK5 PAPPA PARD3 PARD6B PARK7 PAWR PAX7 PAX8 PBK PBRM1 PBX1 PCDH12 PCDH7 PCDHB11 PCK1 PCLO PCM1 PCNA PCNT PCSK1 PCSK5 PCSK9 PCYT1A PDE5A PDE6A PDE6C PDE7B PDE9A PDGFB PDGFRB PDK1 PDXK PDYN PDZD2 PEA15 PECAM1 PEDS1-UBE2V1 PEMT PENK PER3 PGP PGR PHGDH PHLPP1 PHOX2B PI4KA PIAS2 PICALM PICK1 PIK3C2A PIK3C2G PIK3C3 PIK3CB PINK1 PIP4K2A PIP5K1B PIWIL2 PKD1 PKIA PKNOX2 PKP1 PLA2G1B PLA2G2A PLA2G2D PLA2G4A PLA2G4B PLA2G4C PLA2G7 PLAA PLAT PLCB2 PLCB4 PLCD4 PLCE1 PLCG1 PLCG2 PLCXD2 PLCXD3 PLD1 PLD2 PLEK PLEKHB1 PLP1 PLXNA2 PLXNB1 PMCH PMP22 PNMT POLR3C POMT1 POU1F1 POU3F2 POU3F3 POU3F4 PPA2 PPARA PPARD PPARG PPARGC1A PPARGC1B PPM1A PPP1R15A PPP1R2 PPP2CA PPP2R2A PPP3CA PPP3CB PPP3CC PPP3R1 PPT1 PRDM1 PRDX2 PRKAA1 PRKAA2 PRKAB1 PRKACG PRKAG1 PRKAG2 PRKAG3 PRKAR1A PRKAR2A PRKAR2B PRKCA PRKCE PRKCG PRKCH PRKCQ PRKCZ PRKG1 PRND PRNP PROCR PROKR2 PROM1 PRPF6 PRR5 PRR5-ARHGAP8 PSD PSEN1 PSEN2 PSMB4 PSMB6 PSMB7 PSMC4 PSMD4 PSMD9 PSRC1 PTCH1 PTGDR PTGDS PTGER4 PTGFR PTGS1 PTH PTK2B PTK7 PTN PTPN21 PTPN22 PTPRA PTPRD PTPRF PTPRG PTPRO PTPRR PTPRU PVR PXK QKI RAB18 RAB26 RAB2A RAB3A RAB40AL RAD1 RALBP1 RALGDS RAN RANBP1 RAPGEF3 RAPGEF6 RASA1 RASD2 RASGRF2 RBM4 RCAN1 RDH8 RELA RENBP REST RET RFC4 RFK RFX4 RGN RGS1 RGS10 RGS12 RGS16 RGS18 RGS2 RGS4 RGS5 RGS8 RGS9 RHAG RHCG RHEB RHOA RIF1 RIPK1 RIPK4 RIT2 RLN1 RNF128 ROCK1 ROCK2 ROR1 RORB ROS1 RPGRIP1L RPS6 RPS6KA1 RPS6KB1 RPTOR RREB1 RRM2B RSRC1 RTEL1 RTKN2 RTN4 RTN4R RUNX1 RUNX3 RXFP3 RXFP4 RYR2 S100A12 S100A2 S100B S1PR1 SACM1L SCAP SCARA3 SCARA5 SCARB1 SCGB1A1 SCGB3A1 SCN1B SCN2B SCN3A SCN5A SCN9A SCT SDC1 SDC3 SDCBP SDCBP2 SDK2 SELE SEMA3A SEMA3B SEMA6A SEMA6C SEPTIN5 SERPINA1 SERPINA6 SFN SGCE SHISA5 SIGMAR1 SIM2 SIRPB1 SIRT1 SIRT5 SKOR1 SLAMF1 SLC10A1 SLC10A3 SLC12A2 SLC12A5 SLC15A1 SLC16A2 SLC17A1 SLC17A3 SLC17A6 SLC17A7 SLC17A8 SLC18A1 SLC18A2 SLC18A3 SLC1A2 SLC1A4 SLC1A6 SLC22A23 SLC22A3 SLC22A4 SLC22A6 SLC24A3 SLC24A5 SLC26A4 SLC26A5 SLC26A6 SLC26A9 SLC29A2 SLC2A1 SLC2A4 SLC30A3 SLC30A8 SLC38A1 SLC39A3 SLC39A4 SLC39A8 SLC39A9 SLC4A3 SLC4A4 SLC5A4 SLC5A5 SLC6A11 SLC6A12 SLC6A13 SLC6A15 SLC6A20 SLC6A5 SLC6A7 SLC6A9 SLC9A1 SLC9A3 SLCO3A1 SLITRK1 SLITRK2 SLITRK6 SMAD4 SMARCA2 SMARCA4 SMARCB1 SMARCC1 SMARCE1 SMC1A SMOX SMPD1 SMS SNAP29 SNCA SNPH SOAT1 SOD2 SORCS2 SORL1 SOS1 SOX10 SOX3 SP100 SP4 SPAG16 SPARC SPG21 SPRED1 SPRED2 SPRY4 SPTB SQSTM1 SRA1 SREBF1 SREBF2 SRR SST SSTR1 SSTR2 SSTR3 SSTR4 SSTR5 ST18 ST6GAL2 STAB1 STAC STAT1 STAT3 STAT4 STATH STIM1 STK11 STK17A STK24 STMN1 STMN4 STON2 STX2 SULT4A1 SV2A SV2B SV2C SYNGR1 SYNJ1 SYNJ2 SYP SYT1 SYT4 TAAR6 TAAR9 TAC3 TACC2 TACR1 TACR2 TACR3 TAL1 TAP2 TAS2R38 TBP TBX2 TBX21 TBX4 TBX5 TCF12 TCF7L1 TCN1 TEAD4 TEC TEF TF TFAP2B TFAP4 TFCP2 TFDP1 TFE3 TFPI2 TFRC TGFBR1 TGFBR2 TGIF1 TGM2 THAP1 THRB TIMELESS TIMP1 TIMP2 TIMP3 TIMP4 TIPIN TIRAP TLR2 TLR4 TLR5 TLR9 TNFAIP3 TNFRSF10A TNFRSF13B TNFRSF19 TNFRSF1A TNFRSF1B TNFSF14 TNFSF4 TNIK TNK2 TNNI3K TNR TNXB TOB1 TOM1 TOMM40 TOR1A TP53 TP53RK TPP1 TPT1 TRAF1 TRAF6 TRAF7 TRH TRHR TRIB1 TRIB3 TRIM10 TRIM35 TRPA1 TRPC3 TRPC4 TRPM2 TRPM6 TRPM7 TRPS1 TRPV4 TSHR TSPAN8 TTC3 TUBB TWIST1 TXN TXNDC5 TYMS UBC UBE2D1 UCN UCN2 UCN3 UCP2 UCP3 UGT1A1 UGT1A3 UGT1A4 UGT1A6 UGT1A9 UHMK1 UNC13B UNC5C UQCRC2 USP46 UTRN VAMP3 VAPA VAV2 VAV3 VCAM1 VCAN VDAC1 VDAC2 VDR VHL VIPR2 VPS33B VPS45 VRK2 VWF WDR1 WHRN WIF1 WNT2B WNT7A WRN WT1 XRCC1 XRCC4 YWHAG YWHAH YWHAQ YY1 ZBTB32 ZBTB33 ZEB1 ZEB2 ZFHX3 ZFPM2 ZGPAT ZNF202

Column: 12864_2017_3667_MOESM11_ESM.xlsx-GSE18123gpl570_PBC_significant-Differentially_expressed_PBC_in_the_dataset_GSE18123gpl570
Genes (1059): ABCB6 ABCC1 ABCC5 ABCC9 ABCG2 ACACA ACADM ACE ACHE ACOX3 ACP1 ACSL4 ACSL6 ACTN2 ACVR1 ACVR1B ADAM10 ADAM15 ADAM17 ADAM22 ADAM29 ADAMTS1 ADAMTS13 ADCY2 ADCY3 ADCY6 ADCY7 ADCY9 ADCYAP1R1 ADGRA3 ADGRB2 ADGRG6 ADGRL3 ADGRV1 ADIPOQ ADRA1A ADRA1D ADRA2B ADRA2C ADRB1 ADRB3 ADSS2 AFF1 AFG3L2 AGMAT AGT AGTR1 AHR AJAP1 AKAP13 AKAP4 AKAP9 AKR1C1 AKR1C2 AKR1C4 AKR1D1 AKT1 AKT2 ALDH2 ALOX5 AMBP ANKH ANO2 ANO3 ANPEP ANXA5 AP3B1 AP3B2 AP3D1 APBA1 APBA3 APBB2 APOA5 APOB APOC3 APPL1 AQP4 ARHGAP35 ARHGEF11 ARHGEF5 ARID1A ARID4A ARID5B ARL5B ARNT ARRB2 ARVCF ASAH1 ASB13 ASCL1 ASIC1 ASPM ATF4 ATF5 ATM ATN1 ATP13A4 ATP1A1 ATP1A2 ATP1B1 ATP2A2 ATP2B1 ATP2B3 ATP2B4 ATP6V0A1 ATP7A ATXN3 AVPR2 AXIN1 AXIN2 BAAT BABAM2 BACE2 BAIAP3 BBS9 BCAN BCL2L14 BCR BDKRB1 BDKRB2 BHLHE40 BHLHE41 BIK BLK BLOC1S5 BMAL1 BMAL2 BMP15 BMP2 BMP4 BMP5 BMP6 BMP7 BMPR2 BNIP2 BNIP3L BRAP BRCA1 BSN BTG1 C1QL1 C4BPB C5 CA2 CACNA1A CACNA1E CACNA2D1 CACNB4 CACNG2 CAD CADM3 CALCA CALCB CALCOCO1 CALHM1 CAMK1 CAMK2A CAMK2G CAMKV CASP8 CAT CBL CCDC88A CCKAR CCKBR CCN4 CCR2 CD14 CD2AP CD34 CD36 CD3E CD40 CD46 CD48 CD55 CDC25A CDC42 CDC42SE2 CDH12 CDH13 CDH17 CDH7 CDK5R1 CDKN1A CDKN2A CDKN2B CDKN2C CDKN3 CEACAM6 CELF2 CELSR1 CERT1 CES1 CFB CGRRF1 CHAT CHGA CHKB CHL1 CHRDL1 CHRM1 CHRM4 CHRNA1 CHRNA10 CHRNA2 CHRNA3 CHRNA9 CHRNB2 CHRNB4 CHRND CHRNE CHRNG CIITA CIT CLASP2 CLCN2 CLCN3 CLCN4 CLCN7 CLDN11 CLDN5 CLEC1B CLINT1 CLN5 CLSTN2 CNBP CNNM2 CNP CNTFR CNTN1 CNTN2 CNTNAP1 COL2A1 COL4A4 COL5A1 COL6A1 COL6A3 COL7A1 COL8A1 CORO1A CORT CPLX1 CPOX CPS1 CPT1A CR1 CREB1 CREB3 CREM CRH CRHBP CRHR2 CROCC CRTC1 CRY1 CSF2 CSGALNACT1 CSH2 CSNK1G2 CSNK2A1 CSPG5 CTLA4 CTNNA1 CTNND1 CTNND2 CTSD CUL7 CUX1 CXCL16 CYBB CYFIP2 CYP26B1 CYP27A1 CYP27B1 CYP3A5 DAB2 DAXX DBP DCC DCLK1 DDR1 DDR2 DGCR8 DGKB DGKH DGKI DHFR DICER1 DIO1 DIO2 DKK4 DLAT DLG1 DLG5 DLGAP1 DLGAP4 DNAJA2 DNMT1 DNMT3A DOCK1 DOK5 DSC3 DSP DTNA DUSP1 DUSP6 EBF1 EBF2 EDN1 EDN2 EDN3 EDNRA EDNRB EFNB2 EGFR EGR1 EGR4 EHF EIF2AK4 EIF4EBP1 ELMOD1 ELN ELP3 ELP4 EMP1 EMX2 EN1 ENPEP ENPP1 EPHA1 EPHA3 EPHA5 EPHB1 EPOR ERBB3 ERBIN EREG ETS2 F5 FABP4 FADS1 FAS FBN1 FEZ1 FGF1 FGF14 FGF9 FGFBP1 FGFR1 FGFR2 FGFR3 FLNA FLRT3 FLT3 FN1 FOS FOXC1 FOXO3 FREM3 FRZB FSHR FSTL1 FXN FXYD6 FZD3 G3BP1 GAB1 GABARAP GABRB2 GABRE GABRG2 GABRR1 GADD45A GAL GALR3 GATA1 GATA4 GCLC GCLM GDF2 GDF9 GFRA3 GFUS GGT1 GHRHR GJB3 GLI2 GLI3 GLP1R GLRB GLUD1 GLUD2 GLUL GMFB GNA11 GNA12 GNA13 GNAL GNAQ GNB3 GNG2 GNL3 GNRHR GOLPH3 GPBAR1 GPC3 GPR156 GPR176 GPR50 GPR78 GPRC5B GRB10 GRIA1 GRIA2 GRIA4 GRIK1 GRIK5 GRIN2C GRIN2D GRK2 GRK5 GRK6 GRM3 GRN GRP GSK3A GSS GSTA1 GTF2H1 GULP1 GYS2 HABP2 HAPLN1 HAPLN3 HAPLN4 HCN4 HDAC2 HDAC5 HDAC9 HDC HIF1A HIPK3 HMGA2 HMGB1 HMGCS2 HNF1A HNF4A HOMER3 HP HPRT1 HPS4 HRH1 HRH3 HSD17B1 HSD17B12 HSD3B1 HSP90B1 HSPA1L HSPA4 HSPA5 HSPA8 HSPD1 HSPG2 HTRA1 HTT ICOSLG ID4 IDE IDH1 IDO2 IDUA IFNAR1 IGF1R IGF2BP2 IGF2R IGFBP1 IK IKBKE IKZF1 IL11 IL12RB1 IL13 IL17A IL17RA IL1A IL1R1 IL21 IL4R IL6R IMPA1 IMPDH2 INHA INHBA INSIG2 INSR IRS1 IRS2 ISL1 ITGA1 ITGA8 ITGAM ITGAV ITGB1 ITGB2 ITGB8 ITK ITPR2 JAG1 JAG2 JAK2 KALRN KCNE1 KCNE2 KCNH2 KCNH5 KCNH7 KCNIP4 KCNJ5 KCNJ6 KCNJ9 KCNMB3 KCNQ1 KCTD12 KCTD7 KDR KIF3A KLF13 KLF5 KLF6 KLK8 KMT2A KRAS KRIT1 KSR2 LARGE1 LAT2 LDLR LEF1 LGI4 LIF LIFR LIN7C LMX1A LPAR1 LPL LRP1 LRPAP1 LRRK2 LSAMP LTA LTA4H LYN M6PR MACF1 MAGI1 MAGI2 MAP1A MAP1LC3A MAP2K5 MAP3K3 MAP3K7 MAPK14 MAPK4 MAPK8 MAPK8IP1 MAT2A MB MBD2 MC2R MC5R MCHR2 MCL1 MCTP2 MDGA1 MDK MDM2 MDM4 MEGF10 MELTF MIF MITF MME MMP2 MMP9 MMRN1 MOB1B MPL MPO MPZL1 MRTFA MSH2 MSX1 MSX2 MT-ND2 MT2A MTMR12 MTTP MUC4 MVK MVP MYCBP2 MYH11 MYH9 MYO3A NADSYN1 NAGS NALCN NAPA NBN NCAM1 NCAM2 NCBP2 NCOA2 NCOR2 NCS1 NDE1 NDUFS1 NDUFS7 NECTIN1 NEFM NEGR1 NEK4 NEK6 NEO1 NET1 NEUROD1 NEUROD4 NFASC NFATC2 NFE2L2 NFKB1 NFKB2 NFYA NFYB NHLRC2 NKX2-1 NMI NOD2 NOS2 NOTCH1 NOTCH2 NOTCH3 NOTCH4 NOVA1 NPAS3 NPHP1 NPPB NPPC NPR1 NPR2 NPTN NQO1 NR1H4 NR1I2 NR2F2 NR2F6 NR3C1 NR4A1 NR4A3 NRIP1 NRP1 NT5E NTM NTSR1 NUDT3 NUFIP1 NUMB NUMBL NXN NXPH2 NXPH3 OBSL1 OLIG2 OPA1 OPCML OPN4 OR2K2 OR2S2 OR52D1 ORM1 OSM OTX2 OXER1 P2RX1 P2RX7 PADI2 PADI4 PAG1 PAK2 PAK3 PAK5 PAPPA PARD6B PARK7 PAWR PAX7 PAX8 PBRM1 PCDH7 PCLO PCM1 PCNT PCSK1 PCSK5 PDE5A PDE7B PDE9A PDGFB PDK1 PDXK PDYN PECAM1 PEMT PENK PHGDH PI4KA PIAS2 PICALM PIK3C2A PIK3C2G PIK3C3 PIK3CB PINK1 PIP4K2A PIP5K1B PKIA PKNOX2 PKP1 PLA2G1B PLA2G2D PLA2G4A PLA2G4C PLA2G7 PLAA PLCB2 PLCB4 PLCE1 PLCG2 PLCXD2 PLCXD3 PLD1 PLEK PLEKHB1 PLXNA2 PLXNB1 PNMT POMT1 POU1F1 POU3F2 POU3F3 POU3F4 PPA2 PPARA PPARGC1A PPARGC1B PPM1A PPP1R2 PPP2R2A PPP3CA PPP3CB PPP3R1 PPT1 PRDM1 PRDX2 PRKAA1 PRKAA2 PRKAG2 PRKAR1A PRKAR2B PRKCA PRKCE PRKCH PRKCQ PRKG1 PRND PRNP PROKR2 PROM1 PRR5 PSEN1 PSMC4 PSMD4 PSMD9 PTCH1 PTGDR PTGER4 PTGS1 PTN PTPN21 PTPN22 PTPRA PTPRD PTPRF PTPRG PTPRO PTPRR PTPRU PVR PXK QKI RAB18 RAB2A RAB3A RAB40AL RAD1 RALBP1 RALGDS RAN RAPGEF6 RASA1 RASD2 RASGRF2 RCAN1 RDH8 RELA REST RET RFK RGN RGS10 RGS12 RGS16 RGS18 RGS2 RGS4 RGS5 RGS8 RHAG RHCG RHEB RHOA RIF1 RIPK1 RNF128 ROCK1 ROCK2 ROR1 RORB ROS1 RPS6 RPS6KB1 RREB1 RRM2B RSRC1 RTEL1 RTKN2 RTN4 RTN4R RUNX1 RXFP3 RYR2 S100A12 S100A2 S1PR1 SACM1L SCARA3 SCARA5 SCARB1 SCGB1A1 SCGB3A1 SCN2B SCN5A SDC1 SDC3 SDCBP SDCBP2 SDK2 SELE SEMA3A SEMA3B SEMA6A SERPINA1 SFN SGCE SIM2 SIRPB1 SIRT1 SIRT5 SLAMF1 SLC10A1 SLC12A2 SLC15A1 SLC17A3 SLC17A6 SLC17A7 SLC18A2 SLC1A2 SLC1A4 SLC22A23 SLC22A3 SLC22A6 SLC24A5 SLC26A9 SLC29A2 SLC2A1 SLC2A4 SLC30A3 SLC30A8 SLC38A1 SLC39A3 SLC39A4 SLC39A8 SLC39A9 SLC4A4 SLC5A4 SLC5A5 SLC6A11 SLC6A13 SLC6A15 SLC6A20 SLC6A5 SLC6A9 SLC9A1 SLC9A3 SLITRK2 SLITRK6 SMAD4 SMARCA2 SMARCA4 SMARCB1 SMARCC1 SMARCE1 SMC1A SMOX SMPD1 SMS SNAP29 SOAT1 SOD2 SORCS2 SORL1 SOS1 SOX10 SOX3 SP100 SP4 SPAG16 SPG21 SPRED1 SPRY4 SQSTM1 SRA1 SREBF2 SRR SSTR1 SSTR2 SSTR3 SSTR4 ST18 ST6GAL2 STAB1 STAC STAT3 STATH STK11 STK24 STMN1 STMN4 STON2 STX2 SULT4A1 SV2A SV2B SYNGR1 SYNJ1 SYNJ2 SYP SYT1 TAC3 TACC2 TACR2 TACR3 TAL1 TAP2 TBX2 TBX4 TBX5 TCF12 TCF7L1 TEAD4 TEC TEF TF TFAP2B TFCP2 TFDP1 TFRC TGFBR1 TGFBR2 TGIF1 TGM2 THAP1 THRB TIMP2 TIMP3 TIRAP TLR2 TLR4 TLR5 TLR9 TNFRSF13B TNFRSF1A TNFSF4 TNIK TNR TNXB TOB1 TOR1A TP53 TPP1 TPT1 TRAF7 TRIB1 TRIB3 TRIM10 TRPA1 TRPM2 TRPM6 TRPM7 TRPS1 TSHR TSPAN8 TTC3 TWIST1 TXN UBE2D1 UCN2 UCN3 UCP2 UCP3 UHMK1 UNC5C USP46 UTRN VAMP3 VAPA VAV2 VAV3 VCAM1 VCAN VDR VIPR2 VPS45 VRK2 VWF WDR1 WNT2B WRN WT1 XRCC4 YWHAG YWHAH YY1 ZBTB32 ZBTB33 ZEB1 ZEB2 ZFHX3

Column: 12864_2017_3667_MOESM11_ESM.xlsx-GSE25507_PBC_significant-Differentially_expressed_PBC_in_the_dataset_GSE25507
Genes (626): ABCB6 ABCC6 ACAN ACE ACP1 ACSL6 ACTN2 ACVR1B ADAM10 ADAM17 ADAM22 ADAMTS1 ADCY2 ADCY6 ADCY9 ADCYAP1R1 ADGRB2 ADGRB3 ADGRG1 ADGRV1 ADORA1 ADRA2B ADRB3 AFF1 AHSG AJAP1 AKAP13 AKAP5 AKAP9 AKR1C1 AKR1C2 AKR1D1 AKT1 AKT2 AMACR AMBP AMH ANGPT1 ANKH ANO2 ANPEP ANXA7 APBB2 APOA4 APOA5 APOB APOC3 ARHGAP35 ARHGEF11 ARID1A ARID4A ARID5B ARL5B ARNT ARVCF ASAH1 ASCL1 ASIC1 ASPM ATF5 ATF7IP ATN1 ATP13A4 ATP2A2 ATP2B1 ATP6V0A1 ATP7A ATXN3 AVPR2 BAD BAG1 BAIAP3 BCAN BCR BDKRB2 BLK BMP4 BMP7 BMPR2 BRAP BTBD9 BTG2 C2 C4BPB C5 C9 CA4 CACNA1E CACNA2D4 CACNG3 CACNG5 CADM3 CALCA CALCB CALHM1 CAMK1D CAMKK2 CAMKV CASP8 CBL CCDC88A CCKAR CCND2 CCR2 CCR5 CD14 CD160 CD274 CD34 CD36 CD40 CDC25A CDC42 CDC42SE2 CELF2 CERT1 CHAT CHKB CHRNA2 CHRNA3 CHRNA6 CHRNB2 CHRND CHRNG CHST1 CHST10 CHST2 CHST8 CLCN2 CLDN11 CLEC1B CLN5 CLSTN2 CNBP CNTFR CNTN1 CNTN2 COL4A4 COL5A1 COL6A1 COL6A2 COL7A1 CORO1A CPT1A CR1 CREB1 CRHR1 CROCC CSF2 CSH2 CSNK1G2 CSNK2A1 CSPG5 CSTB CTNNA1 CTSD CUX1 CXCL16 CYBA CYBB CYP27B1 CYP2R1 CYP3A4 DAB2 DCC DDIT3 DDR1 DDR2 DGCR8 DICER1 DLAT DLGAP1 DLGAP4 DOCK1 DOK5 DPP4 DSC3 DTNA EGFR EGR1 EGR3 EGR4 EHF EIF2AK2 EIF4EBP1 ELN ELOVL4 ELP3 ENPP1 EPHA1 EPHB1 EPHX1 EPO ERBB3 ETS2 F5 F8 FAS FAT4 FBN1 FEZ1 FFAR4 FGF1 FGF2 FGF9 FGFR1 FGFR2 FLRT2 FLRT3 FN1 FOXO3 FZD2 FZD3 FZD9 G3BP1 GAB1 GABARAP GALR1 GATA1 GATA4 GATA5 GCK GCLM GDF2 GDF9 GDNF GFRA3 GGT1 GH1 GIPR GJA8 GJB3 GLI2 GLP1R GLUL GMFB GMPS GNAI2 GNAL GNB3 GPBAR1 GPR155 GPR17 GPR176 GPR6 GPRC5B GPX3 GRB2 GRIA1 GRIK1 GRIK4 GRIK5 GRIN2C GRIN3A GRIN3B GRK2 GRK5 GRM2 GRN GRP GSR GSS GTF2H1 GULP1 HAPLN1 HAPLN3 HCN4 HDAC10 HDAC9 HDC HIPK3 HMGA2 HNF1A HNF4A HOMER2 HOMER3 HRH3 HSPA1L HSPA8 HTR1F ICAM1 ICOSLG ID4 IDE IDH1 IDUA IFNAR1 IGF1R IGF2R IGFBP7 IKZF1 IL11 IL13 IL17RA IL23R IL2RB IL6R IMPDH2 INHA INHBA ITGA9 ITGAM ITGB1 ITGB8 ITPR2 JAG1 KALRN KCNAB1 KCNE1 KCNE2 KCNH1 KCNH2 KCNJ5 KCNJ6 KCNQ1 KCTD7 KIF3A KMT2A KREMEN1 LAT2 LGI4 LIN7C LPAR1 LPO LRRK2 LYN MACF1 MAP1B MAP1LC3A MAP3K7 MAPK14 MAPK4 MAPK8 MASP2 MATK MC1R MC5R MCL1 MDGA1 MDM2 MDM4 MEGF10 MELTF MGLL MLC1 MME MMP2 MMP9 MPZ MT-ATP6 MTOR MUC4 MVK MYCBP2 MYO3A NALCN NAPA NBN NCAM1 NCAN NCDN NCOA2 NCOR2 NDE1 NECTIN1 NEK4 NEK6 NET1 NFASC NFAT5 NFATC2 NFE2L2 NFKB2 NFYA NHLRC2 NMI NOD2 NOTCH1 NOTCH2 NOTCH3 NOTCH4 NPHP1 NPPA NPPB NPR1 NPR2 NR1I2 NR2F2 NR3C1 NR4A1 NR4A3 NRIP1 NRP1 NTM NTS NUDT3 NUMB NXPH2 NXPH4 OBSL1 OPA1 OPCML OR52D1 OSM PAG1 PAK2 PAK5 PAPPA PARD3 PARK7 PAWR PAX8 PBRM1 PCDH12 PCDH7 PCLO PCM1 PCNT PCSK5 PCSK9 PDE5A PDE6C PDGFB PDXK PDYN PEA15 PECAM1 PENK PER3 PHLPP1 PICALM PIK3C2A PIK3C3 PIK3CB PINK1 PIP4K2A PIWIL2 PKD1 PKNOX2 PKP1 PLA2G1B PLA2G4C PLAA PLCE1 PLCG1 PLCXD2 PLD1 PLD2 PLEK PLEKHB1 PNMT POU3F2 POU3F4 PPA2 PPARGC1A PPARGC1B PPM1A PPP2R2A PPP3CA PPP3CB PPP3R1 PRDM1 PRDX2 PRKAA1 PRKAA2 PRKAG2 PRKAR1A PRKCE PRKCG PRKCH PRKG1 PRND PSEN1 PSEN2 PSMB7 PSMD4 PTGDR PTK7 PTN PTPN21 PTPRF PTPRG PTPRO PTPRU PVR PXK QKI RAB18 RAB26 RAB2A RAD1 RALBP1 RALGDS RBM4 RCAN1 RELA RENBP RET RGS10 RGS12 RGS18 RGS8 RIF1 RLN1 ROCK2 ROR1 ROS1 RPGRIP1L RPS6 RPS6KB1 RREB1 RRM2B RSRC1 RTEL1 RUNX3 SCARA5 SCARB1 SCN2B SCN3A SCT SDC1 SDK2 SEMA3A SEMA3B SHISA5 SIGMAR1 SIM2 SIRPB1 SIRT5 SLC15A1 SLC17A7 SLC17A8 SLC1A6 SLC22A3 SLC22A6 SLC26A6 SLC29A2 SLC4A4 SLC5A5 SLC6A11 SLC6A12 SLC9A1 SLCO3A1 SMARCA2 SMARCA4 SMARCE1 SNAP29 SNCA SORCS2 SP100 SPG21 SPRED1 SQSTM1 SRA1 SSTR2 SSTR3 SSTR5 ST18 STAT1 STAT3 STAT4 STATH STIM1 STK24 STMN4 SV2C SYNGR1 SYNJ2 SYT4 TACC2 TACR1 TACR2 TAL1 TBX2 TBX21 TBX4 TBX5 TEAD4 TFDP1 TFE3 TFRC TGM2 THAP1 THRB TIMP2 TIMP3 TIRAP TLR2 TNFRSF13B TNFRSF1A TNFSF14 TNIK TNK2 TNR TNXB TOM1 TOR1A TP53 TPT1 TRAF1 TRAF6 TRAF7 TRH TRIM10 TRPM6 TRPS1 TSHR TUBB UBC UCN2 UCN3 UTRN VAMP3 VCAN VDR VHL VIPR2 VPS45 VWF WDR1 WRN XRCC4 YY1 ZEB1 ZEB2 ZFHX3

Column: 12864_2017_3667_MOESM11_ESM.xlsx-GSE42133_PBC_significant-Differentially_expressed_PBC_in_the_dataset_GSE42133
Genes (269): ABCG1 ACSL4 ACSL6 ACVR1 ADAM10 ADAM17 ADCY9 ADCYAP1R1 ADGRV1 ADRA1A AFF1 AFG3L2 AGER AGO1 AGTR1 AKAP4 AKR1C4 AKT1 ALOX12 ALOX5 ANGPT1 ANXA7 AP3D1 APOL2 APPL1 ARID1A ARID4A ASB13 ATL1 ATM ATN1 ATP1B1 ATP2B4 AXIN1 BAIAP3 BCL2L14 BCL9 BCR BLOC1S5 BMP2 BMPR2 BRCA1 BTG1 C1QB CA2 CABIN1 CACNA1A CACNG5 CALCA CAMK1D CBL CCR6 CCRL2 CD274 CD3E CDC42 CHGA CIT CLN5 CLU CNBP COL6A3 CREB3 CREM CRY2 CSNK1G2 CYFIP2 CYP24A1 DAB2 DBP DGCR8 DICER1 DLAT DLG5 DLGAP4 DOCK1 DVL2 EHF ELOVL4 ELP4 EPHA1 EPM2A EPOR F8 FCGR1A FEZ1 FGF9 FZD3 GABRB2 GABRE GABRG2 GCLC GDF7 GDI1 GDNF GFRA1 GLRA3 GLRB GNA12 GNAI2 GNAL GRIA4 GRM3 GSR GSTM3 GTF2H1 HAPLN2 HCN2 HDAC3 HMGB1 HOMER2 HPS4 HRH4 HSD3B2 HSPA1L HSPA4 HSPA5 IGF2BP2 IL12B IL19 IMPA2 IRS2 ITGA1 KCNH2 KCNMB4 KCTD12 KCTD7 KLF5 KLF6 KREMEN1 LARGE1 LDHA LEF1 LGSN LRPAP1 MAB21L1 MAP1A MAP1LC3A MAPK4 MATK MB MBD2 MDK MDM2 MEGF10 MLH1 MMP2 MPL MTMR7 MVP MYCBP2 MYH9 NCBP2 NCOR2 NDE1 NDUFS1 NECTIN3 NEK6 NFYA NFYB NMI NPPB NRP1 NTM NXPH4 OPA1 OPCML OR2K2 OR8S1 PAK2 PAK3 PDE5A PDGFB PEDS1-UBE2V1 PEMT PGP PGR PHLPP1 PIAS2 PIP4K2A PKIA PLA2G2D PLCB2 PLCG1 PLEKHB1 PPA2 PPARG PPP1R2 PPP3CB PRKAA1 PRKAG1 PRKCA PRKCH PRKCQ PRKG1 PRNP PROCR PSMB4 PSMC4 PSRC1 PTGFR PTGS1 PTH PTK2B PTPRA PTPRF PTPRO RAD1 RAPGEF6 RASD2 RBM4 RFK ROCK1 ROR1 RPS6 RUNX1 RUNX3 SCN3A SCN5A SEMA3B SERPINA1 SIGMAR1 SIRT5 SKOR1 SLC10A3 SLC24A3 SLC26A9 SLC29A2 SLC38A1 SLC39A8 SLITRK1 SLITRK6 SMARCA2 SMPD1 SOX3 SPAG16 SRA1 SREBF1 SSTR1 STAT4 STK24 SULT4A1 TAC3 TAL1 TEF TGFBR2 TGIF1 TLR5 TNIK TOB1 TRIM35 TRPM7 TRPS1 TTC3 UBE2D1 UGT1A1 UGT1A6 UHMK1 USP46 VAV3 VDAC2 VHL VIPR2 VWF WDR1 XRCC4 YWHAH YY1 ZGPAT

Column: 12864_2017_3667_MOESM11_ESM.xlsx-PBC_significant_3datasets-Process-based_candidates_significantly_differentially_expressed_in_the_tree_datasets
Genes (81): ACSL6 ADAM10 ADAM17 ADCY9 ADCYAP1R1 ADGRV1 AFF1 AKT1 ARID1A ARID4A ATN1 BAIAP3 BCR BMPR2 CALCA CBL CDC42 CLN5 CNBP CSNK1G2 DAB2 DGCR8 DICER1 DLAT DLGAP4 DOCK1 EHF EPHA1 FEZ1 FGF9 FZD3 GNAL GTF2H1 HSPA1L KCNH2 KCTD7 MAP1LC3A MAPK4 MDM2 MEGF10 MMP2 MYCBP2 NCOR2 NDE1 NEK6 NFYA NMI NPPB NRP1 NTM OPA1 OPCML PAK2 PDE5A PDGFB PIP4K2A PLEKHB1 PPA2 PPP3CB PRKAA1 PRKCH PRKG1 PTPRF PTPRO RAD1 ROR1 RPS6 SEMA3B SIRT5 SLC29A2 SMARCA2 SRA1 STK24 TAL1 TNIK TRPS1 VIPR2 VWF WDR1 XRCC4 YY1

Column: 12864_2017_Article_3667.nxml--Genes
Caption: Function” analysis for the 19 genes that linked them with several significant annotations; Table **5**  Significant functional annotations of our final set of candidate genes according to Ingenuity® Pathway Analysis (IPA®)AKT1,NRP1KCNH2NRP1MMP2AKT1,KCNH2,PPP3CB,SMARCA2AKT1PRKG1MMP2,NPPB,NRP1SMARCA2ATN1PPP3CBAKT1,ATN1,SMARCA2HSPA1L,NPPB
Genes (19): ADAM10 ADCY9 ADCYAP1R1 AKT1 ATN1 DGCR8 DLGAP4 HSPA1L KCNH2 MEGF10 MMP2 NDE1 NPPB NRP1 PPP3CB PRKG1 SLC29A2 SMARCA2 VIPR2

Column: 12864_2017_Article_3667.nxml--Candidate_genes_involved
Genes (8): AKT1 ATN1 KCNH2 MMP2 NRP1 PPP3CB PRKG1 SMARCA2
